Source: Rummagene, which extracts columns of genes from supplementary tables. Genes are given as human symbols even where the study used another organism, and not in the table's order.

Genes (895): PMS2, PLAUR, DUSP14, E2F7, HLA-B, ANK1, PRKACG, COL1A2, MDH2, PDX1, HLA-DRB1, DUSP6, SRD5A3, PRKCD, BDKRB1, CYP11B1, GIMAP5, PTPN3, HMOX1, PROS1, EFEMP1, A2M, TENT5A, MASP1, RIT1, SMAD4, IKZF1, THPO, PROC, KIF1B, PKD1, SPTA1, PROZ, SLFN14, DOCK6, SHOC2, CDKN1A, STAT3, FH, GP1BA, B4GALT1, MAT2A, TAOK1, LTA4H, SLC51A, TTC7A, TERT, ZNF469, FGA, VAV2, SP110, MS4A1, BMP1, PIK3CA, PDGFRA, FRZB, WIPF1, GNA11, ACP5, APOA1, MST1, TAF10, ONECUT1, PLAU, UROD, F2RL3, MSH2, CLTC, C7, RPS6KA1, CYP26C1, LMBRD1, TGFBR3, SRP54, ERCC6, F11, FBN1, ARG1, FAS, CR2, PRKCQ, COL5A1, GBA1, FBL, ACD, SERPINA1, B3GALT6, CD81, PTCD2, ALDOB, SOS2, STXBP1, NFKB2, COX16, FCER1G, CLCN7, SIK3, TC2N, PTH1R, PARN, FYN, SMARCE1, MPI, PEX12, ZNF408, ENG, NF1, ATP7B, SYK, ARVCF, MVK, CAPN2, HRG, SNX10, COMT, SEC24C, GALT, F12, MASP2, GP9, NAAA, CPT2, TNFRSF1A, DLST, TSPAN8, EPHB2, CRIP2, MT-CO3, IL12A, PCK1, PEX1, PTEN, TSC1, ARMC5, NTRK1, TLR4, HLA-DPA1, CSNK2A2, SLC25A13, MYC, TGFB3, FASLG, UROS, TRAF7, VHL, HSD3B7, WDR1, MAP2K1, SSR4, COBL, LMX1B, CEBPB, SRD5A1, RUNX1, DCT, SBDS, NLRC4, UGT1A6, CFB, NOTCH1, CUBN, CPT1A, USF1, PEX5, TP53, PEX3, SOX9, BCS1L, GNG12, MMRN1, CLDN1, WNT4, PDGFB, MSH6, MDK, S100A13, MKS1, HAMP, SRC, C8G, MTTP, GNAQ, FOXA2, DOCK8, THBS1, C5, MAPK1, TBX1, CASP10, RABIF, TFPI, SDHAF2, HLA-DPB1, ERAP1, ASXL1, SERAC1, PTPN22, SLC35A1, CBS, TJP2, GNA14, MMP10, UNC13D, MMP8, TIMP1, MEFV, LARS1, S100A1, NPM1, FCGR2C, ACOX2, WAS, HPS3, HGF, AP3B1, SLC30A10, RASA1, CHST14, CITED2, GP5, P2RY1, ENPP4, COL4A1, RPS20, TSC2, E2F8, IFNG, IDH1, ABCG8, LSR, LPIN1, MET, MCM10, TF, C4A, PEX26, FGG, ADAMTSL2, NFE2, SEC63, LBH, C9, THBD, ANXA2, XYLT2, HMGCL, IL18BP, GCDH, CLU, RINT1, CPQ, LCP2, PROCR, SDHA, DNAAF1, LYST, CD46, ABCC6, HLA-DQA1, RPGRIP1L, HPN, ELK1, CYSLTR2, APOC3, PTPN11, OTC, HMCN1, SOD2, APOH, PMS1, DKC1, MMUT, BRAF, PKD2, IRAK1, ALG8, FZD4, KNG1, SRSF5, SMPD1, SAMD9, CTLA4, KLKB1, CCR1, FANCD2, SDHD, OLR1, CD40LG, COG2, SREBF1, RYR1, FERMT3, HSD17B10, USB1, ITGA2B, NOTCH2, IKBKG, BDKRB2, PRKACA, CCM2, MLH1, LMNA, CFD, ZIC3, ITGA2, C8B, C1QTNF1, ELN, IL23R, STXBP5, EPCAM, RET, CYP1A1, SERPINB2, FANCA, SCARA5, SDHC, KIT, GFI1B, VPS33A, SERPINE2, ANXA1, PDGFRB, CISD2, APOC1, AKR1D1, KIF23, CIT, COG4, STK11, ATOH7, ALG6, IHH, RAPGEF3, UFD1, CYP11B2, IFNGR1, MLH3, SMAD2, ARFGEF2, VWF, USP11, PEX6, RGN, MAP2K2, GATA2, ANG, IL1B, F2R, AEBP1, CD55, MAP1B, EOGT, CD9, F10, CD19, SERPINC1, ITIH1, HBA1, ANO6, SEMA4D, PLEK, SMARCB1, F7, SUFU, USP8, PTN, HMGCS2, THSD1, CFHR1, MPDU1, FGL1, SH2B3, MT-CO1, RANBP2, KCNJ5, EFL1, COG6, ARF1, TNF, CTSB, COL3A1, HPS4, C1QB, ZBTB16, HNRNPD, PLOD3, NOP10, BEST1, STIM1, FLNA, STAT5B, CTC1, CACNA1S, UQCRFS1, TNFRSF13C, ZMPSTE24, CD109, TSPAN12, MICOS13, TNFRSF13B, OTOR, LAMP2, WNT1, C1QC, HPGD, HS3ST5, DSE, HPS6, NFIX, CYP7B1, EFEMP2, MED1, APOE, TMTC3, PCK2, UGT1A9, RB1CC1, NR1H4, UGT1A1, SDHB, PDE11A, DMTN, ANGPTL6, ETV6, JMJD1C, P2RY12, DNM2, MMP2, PCSK9, MED12, GNAS, ENPP1, NDP, C1R, STXBP2, XIAP, RPS14, PECAM1, KLK8, ACTN1, UPB1, ARF4, COLGALT1, DPM2, APC, CCDC40, EZH2, SLC39A13, ZAP70, EPAS1, PLVAP, NBAS, STN1, FKBP14, DAXX, ALOX12, ADAM9, AMACR, PRMT5, TFPI2, ELMO2, DNAJC21, CLCN2, TBXA2R, SH2B2, MAFF, CPB2, PML, RRAS2, HLX, AGGF1, HEY2, TMEM127, CD36, FN1, CEBPG, RHBDF2, CTSO, ACVRL1, RASGRP1, APP, TMPRSS6, EPOR, CTCF, CACNA1D, FBXW7, TINF2, FURIN, PEF1, ANXA5, SIRT2, OCLN, COPA, ATP6V1E1, COL4A6, PEX11B, TNFSF11, DLD, HES1, LBR, ADAMTS2, HPSE, GREM1, PCCB, PNPT1, ATP7A, HNF1B, KANSL1, CUL3, ARID5B, PTGER3, NFE2L2, FIP1L1, PLEC, ONECUT2, PEPD, AIP, NOS3, STX2, CTSH, NF2, COL4A4, PEX19, JAK2, STAT4, PEX10, F9, ERMARD, SLC25A15, SMAD3, FBLN1, IPO8, KRT1, MYH11, EPHB4, ATF2, TXK, ATP6V1A, CDKN1B, GLI3, MRAS, LZTR1, AKT1, C5AR1, NUMA1, IL6, C4B, LGMN, CEACAM1, KRIT1, CTNNB1, ANXA8L1, BAAT, COL1A1, NPHP3, CST3, SP3, CD59, SOX17, TNFSF12, ADORA2A, ALDH1A2, MMP15, NHP2, IGF2R, NDE1, PROX1, ASS1, RRAS, FAP, PDGFA, CASP9, LYN, IL11, NODAL, CALR, SEMA4A, C4BPB, TET2, C1S, MGAT2, SPRED2, NFS1, ADRB2, C8A, CDKN2B, MEP1A, PRTN3, EPB42, SRSF2, AHSP, ABAT, TGFBR1, MSRB2, MEN1, TYMS, PDCD10, C6, COL4A3, HTRA1, PMM2, RBM8A, NABP1, ATP6V0A2, RELA, ACAT1, EDN1, L3MBTL4, C4BPA, TEK, SLCO2A1, TFAM, UBAC2, GDF2, TBL1XR1, COG8, C2, SLC37A4, GATA6, GFER, COMP, GP6, CLEC4M, HIRA, ANKRD26, SERPIND1, LIMS2, NEU1, NEDD4L, SPTB, ACTA2, PLOD1, FOXE3, DTNBP1, PRKAR1A, ACO2, CADM1, GP1BB, PKHD1, SF3B1, TRMU, FAN1, LRP5, SPARC, CDKN2C, APOC2, F2RL1, CFH, AURKA, FYB1, PRKCA, KRAS, XBP1, ALG12, SLC7A7, MPST, PET100, ZEB2, EIF2AK4, KLF7, RFT1, RASGRP2, CSRP1, RB1, PTCH1, RBPJ, MYH9, HNF1A, ZNFX1, ADA, TGFBR2, RS1, CFHR3, SERPINF2, MPL, TIMP3, DPM1, JUN, HLA-DQB1, F8, ALPL, SOS1, DPAGT1, ADAMTS18, PRKCSH, HOXA11, ACP2, PABPC4, DDOST, CCND1, USP18, GSN, C1QA, RARA, BMS1, GNA12, ENTPD1, RREB1, PEX13, COL4A2, BLOC1S5, SCARB2, TBX3, JAM2, STAT2, ERCC8, VPS33B, F13B, MMP14, RAC1, TEC, DZIP1L, OSTM1, PEX2, ALG2, ITGB4, XYLT1, TCIRG1, SLC25A11, TNXB, MMP3, WFS1, MCFD2, HADH, BRCC3, MYLK, C3AR1, ATP8B1, FGB, TNFAIP3, UGT1A8, UCP2, WNT3A, PRF1, GNB2, RIN2, RASA2, ARF6, BMPR1A, CPN1, MAX, UBASH3B, BCOR, RAF1, HAVCR2, LMAN1, F13A1, SLC7A5, SPP1, MYD88, PCCA, G6PC1, SMO, NFKB1, SERPINA10, HBA2, NGLY1, CFLAR, FANCE, CTSV, MFAP5, LEFTY2, ASIC2, P4HA2, RTEL1, PSEN1, CDH23, GLI1, PCNA, DLL4, RHBDD3, COL5A2, VKORC1, CR1, F2RL2, PLG, AMN, RAB27A, ORAI1, ACADM, MMP11, PREP, PHF2, NOTCH3, SLC4A1, FGF1, C1QBP, NBEAL2, MMP1, IRF2BP2, PRSS23, SERPINE1, S100A9, IRF4, MMACHC, NIPBL, CCDC39, LOX, ISCU, TFR2, GPR35, ICOS, ARL6IP6, CTSE, XPR1, ABCC2, STAB2, CAV1, CAPN5, UGT1A7, NLRP3, C3, ITGB3, MESP1, FAH, SERPINA5, RNF168, GNE, MMP9, PRLR, UPF2, SELP, SLC20A2, PF4, MYORG, CFI, GDA, IL10RA, TREX1, VTN, NKX2-8, WRAP53, PGM1, BLOC1S3, GGCX, AHCY, PLSCR1, FPGS, F2, SERPING1, FLI1, TGFA, LIPA, JARID2, ARHGAP31, IVD, KLRC4, HPS1, LRP1, AGA, IDH2, MBL2, CTSK, COL4A5, HPS5, PRDM5, MTAP, FANCC, CEBPA, PEX14, F3, F5, ACAD9, CDK5RAP3, CBL, PEX16, GATA1, HBB, PDE8B, ABCD3, ETHE1, DPP4, UGT1A10, BAP1, PLAT, DNMT3A, SLC2A10, PRCP, CD34, MAN2A1, NRAS, PRKG1, IKZF5, TGFB2, IL10, HNF4A, MMP7, CAT, ATRX, PUF60, TCF4, STX11, ADA2, CPS1
Column: 40246_2025_818_MOESM1_ESM.csv--x

Genes (247): CYP2D6, PLAU, NCOA2, GLI1, IL1B, STAT3, HSP90AA1, IGF1R, GRK6, CDK6, HIF1AN, CYP2E1, BACE1, FABP5, NFATC1, POLH, MMP9, BCL2, CSNK2A1, MMP2, HSD17B10, NR3C1, IKBKB, ELK1, APEX1, POLK, VEGFA, MGAM, VEGFC, FEN1, CYP2B6, NOX5, CA7, RECQL, BAX, NOTCH1, CASP3, ALDH1A1, SIRT1, CALM3, SLC22A12, TGFB1, AR, TTR, CYP2C9, SREBF2, LCK, MPO, TERT, PTPN1, TOP1, JUN, EGFR, SNCA, ADORA2A, CYP1A1, PRSS1, AHR, MYLK, WNT3A, CCNB1, CD38, PIK3CG, PLA2G2A, COL1A2, MMP12, NOS2, HMOX1, ADORA3, TNKS2, SPRY1, RB1, SREBF1, UGT2B15, EGR2, INSR, KLF2, ABCG2, MAPK8, NFKB1, SH3GL1, PIK3CA, ABCB1, MET, CBR1, EGLN1, COL1A1, FN1, GSK3B, CDK4, ALOX15, PRKACA, KIT, TOP2A, CYP1A2, MAPK3, ALK, CA9, RPS6KB1, TACR2, CTNNB1, NOX4, CA4, MAPT, GPX4, UGT1A8, CA2, NR1I3, TDRD7, TP53, AKT1, PMAIP1, PTGS1, NFKBIA, HIF1A, EGF, PCNA, MAPK1, FLT3, CEBPA, BLM, LPIN1, EIF2AK3, HSD11B2, L3MBTL1, FABP4, NFKBIB, DDIT3, CEBPB, ERN1, FASN, EPO, AURKB, AKR1B1, APP, KLF5, PYGL, XDH, PIM1, DPP4, PFKFB3, KDR, FOS, HEY1, PTPRS, INS, NAE1, BECN1, PRKDC, BIRC5, PTGS2, HEY2, ESRRA, MSH2, ALOX5, OPRD1, ESR2, SRC, AMY1A, CA6, ATF7, PYGM, HES1, FOSL1, IL6, GLB1, STMN1, ASCL4, MAOA, ATF6, DLK1, CYP19A1, PDE3A, FYN, AKR1B10, PRKCA, DGAT1, IGF1, NTRK2, SLC7A11, XBP1, PARP1, FOSL2, AXL, UGT1A10, CDK2, PPARG, ABCC1, CEBPG, CXCL8, GPR35, AFP, CYP2C19, CDK1, CASP8, ERBB2, XIAP, PLK1, HSD17B2, GPAT3, CSF2, CFTR, AIFM1, BCHE, KDM4E, PKM, SYK, ESR1, PLA2G4A, ADORA1, NCOA1, ALOX12, SLC22A6, PYGB, NAT1, CCND1, PIK3C3, HSD17B1, APOD, HPGD, ACHE, ACTA2, CYP1B1, MTOR, ASCL3, HSPA5, ATF5, TNKS, GLO1, TYR, CYCS, ATF4, CCNA2, ARG1, RELA, IGF2, CA12, TH, CYP3A4, ST6GAL1, CA1, THRB, CDKN1A, CALM1, CFLAR, CCNE1, TNF
Column: 40246_2025_818_MOESM4_ESM.xlsx-Sheet1-symbol

Genes (128): FOSL1, CA4, CD38, FABP5, MAPT, TOP2A, ESR2, MMP9, AXL, ABCB1, NOX5, GSK3B, INSR, PTPRS, PDE3A, TYR, HSD17B2, GPR35, AKR1B1, CYP1A1, FYN, CA9, AKR1B10, ST6GAL1, ADORA3, CALM3, APP, CYP19A1, ESR1, CA1, KIT, NCOA2, CYCS, TACR2, MET, PTPN1, NCOA1, MYLK, FOS, PFKFB3, PRKACA, MMP12, HIF1A, CALM1, SLC22A12, PIK3CG, NOX4, TNKS2, FOSL2, TNKS, CA7, GRK6, CA12, ARG1, TDRD7, CA2, PTGS2, PLK1, PTGS1, NFATC1, OPRD1, APEX1, CFTR, APOD, MAPK3, IGF2, CASP3, ALK, KDM4E, CDK6, AHR, BACE1, MPO, CBR1, CDK2, PLA2G4A, CA6, AR, ALOX12, XDH, BAX, TOP1, ADORA1, CSNK2A1, ALOX5, HSP90AA1, KDR, VEGFC, ABCC1, RELA, ACHE, EGLN1, IKBKB, GLO1, PLA2G2A, HSD17B1, ALOX15, AURKB, NAE1, TP53, PRKDC, AMY1A, IGF1R, NOS2, CDK1, MAOA, PRSS1, BCHE, SYK, SIRT1, LCK, ESRRA, NTRK2, ABCG2, ADORA2A, TTR, BCL2, DPP4, AKT1, TERT, EGFR, CCNB1, CYP1B1, MMP2, FLT3, PARP1, SRC, PIM1
Column: 40246_2025_818_MOESM4_ESM.xlsx-Sheet2-Common_name; 40246_2025_818_MOESM4_ESM.xlsx-Sheet2-合并去重后

Paper: PMC12398980
